Paper: PMC5702449 (part 1 of 2)
Gene lists read by software from the paper's tables and supplementary files (Rummagene). Names were converted to human gene symbols, whatever the organism studied; row order is not kept.

Column: Table3.XLS-mRNA_24hvs0h-AccID
Caption: Differentially expressed messenger RNAs  Click here for additional data file
Genes (445): PLAU SHC3 TMEM59L ZGRF1 MTTP KIAA0408 KSR2 SIRT4 ABCA1 FOXQ1 GDF10 RPRM DLEC1 PTGS2 ACHE PKD1L2 POP1 ALDH4A1 CFAP45 FRMD1 SLC16A13 NPC1L1 H4C14 BASP1 LMCD1 CCDC85B SCO2 GEM UTS2 TMEM37 SLFN5 L1CAM SPDYA CLTRN SLITRK6 LSAMP ABCA10 H4C8 PKD1L1 PPEF2 TRIM54 H2BC21 GADD45A FAM222A CLCN1 TLL2 UPB1 RHEBL1 SHOX2 TSPAN11 MBP CCNP ANXA3 TFAP2E FUT9 ENO2 SPRED2 SH3BGR WDR49 APLN SCN3A TTC6 GPX1 SUSD4 STING1 MAFF SGK2 TBX19 THSD7A INHBA CYP26A1 ETS1 CYB5R2 ME3 SLC6A13 B3GAT1 PLA2G4C H2AC4 EPS8L2 H2AC18 POLR2L FAM50B DEPP1 HTRA3 HAVCR2 OVOL1 PMAIP1 ISOC2 H3C13 PAGE2B BTN1A1 BIRC3 CCN2 AMER2 ELF3 CUBN UNC5CL CYP2E1 TLCD3B IGFN1 SAT1 FGF18 PTX3 HHIPL1 DRP2 RTN4RL1 ALDH8A1 PCDHGC3 PTPRH FILIP1L LRRC66 ANPEP CCN1 ADGRG4 TJP3 ALPL ADAMTS16 CLGN MESP2 CFAP61 DRC11L ZBTB12 AGMAT SLC24A4 TFPI SPANXN3 KCNH4 MYO15A FAM90A1 FUT3 GOLGA7B ARFGEF3 DCAF4L1 KCNJ10 RASA4 FNDC7 IL17RE LRRC39 TMEM236 TGFBI CC2D2B APOE ESRP1 COL28A1 MMP14 SORCS1 CYP1A1 AOC3 AMDHD1 CADM2 ESX1 INHBE SCNN1A PABIR3 AKNA UBA7 CFB MFSD6 TP53I3 FREM1 ELSPBP1 DNAH8 H2BC18 KCNS3 H4C15 PAPPA2 CHRD MGAM GCNA MYH15 SLC9B1 INSC OSGIN1 HSPB8 ARHGAP30 TNXB CDH22 BSPRY RDH16 SMPD3 TMEM225B HKDC1 TCIM GABRQ CITED1 COL4A3 SLC43A2 XKRX TNFRSF9 H4C4 PRSS23 DNAAF19 SYT13 TAC3 CD72 UNC79 PCYT2 LCAT C2 YPEL4 VWA5B2 RRP9 SOX21 NECTIN4 CLIC5 SEMA3C HBEGF NECAB2 FOSL2 FDXACB1 HID1 MMP10 TMEM179 GOLGA8N H2AC12 NAALADL1 TNNI3K THAP2 GAB2 IL32 SCN2B GPRC5A FUT6 NRG4 HRH4 FBXO43 MVP RCAN2 CORIN UGT3A2 TMT1B NKX2-8 MAP2K6 IKBKE PALMD CNN1 TRPC5OS DUOX2 ARID3C REC8 ETV4 BCL2 DGKA CHADL ZNF488 SCG5 ABCG1 SIGLEC1 COL12A1 SH3RF2 KCNMA1 STRC GPRIN2 B3GAT2 IRAK3 GOLGA6C FGF19 AHNAK2 NEB MYEF2 FAM131B SNX32 CABCOCO1 G0S2 SOX30 LVRN IL31RA RHOXF1 YPEL3 C6orf141 SLC23A1 H3C12 SORBS2 KCNH2 ASB11 SRPX2 SDCBP2 SCARA5 DNAJB13 H3C14 FUT5 MYO1A CPA4 CYP4F3 SYT11 SDR9C7 LARP6 DKK1 TMEM253 COL6A5 CDH7 ANKRD1 SMCO2 H3C1 SLC9A2 HSD17B3 IFIT1 AOC2 CYP2C18 LSMEM1 CA2 EVA1A TNFRSF12A KCNQ2 RAPGEF3 GNG2 SPRY4 DCT N4BP2L1 TENT5B KLHDC1 ABHD8 WNT9A KCND2 IL10RA C11orf96 ABCC9 ICAM3 NXPH3 DMGDH TICAM2 GRIK2 RAD51AP2 LGALS3BP TGM2 AIFM2 ANKK1 CDHR4 TF LGI4 GCNT4 C9orf152 IL21R RAB38 BAX H2AC19 DNAJC5G GOLGA8R PPEF1 ETV5 FPGT-TNNI3K FRZB CASS4 DUOXA1 SFN RANBP3L PTRH1 NOG SFRP1 SLC6A20 CRYBG2 CHRNE ATF3 ROS1 GPR179 HSPA1A LURAP1L PPP1R15A GDF15 CHST4 JOSD2 CALY NPR3 PCDH15 NPY4R OSTN C1orf116 CDHR2 DOK3 DNAH12 CFAP43 OPTN LAMC2 HPX PIWIL2 MAP2 UFSP1 CCDC78 FOLH1 FNDC1 PAMR1 GOLGA8M ECT2L CATSPERD HPCA TMEM178A OVGP1 RBM44 PRG2 TRPA1 ACTB PYCR3 HAPLN2 GPR19 MOBP FLVCR2 CSRNP1 SYNGR3 MTCL3 CREBRF PM20D1 STX1B ATP6V0D2 PLCD4 CXCL8 KLRD1 DPP3 SLC37A2 GIPC2 KCNJ9 CDC20B TBC1D26 DISP2 CALCB TMIE FIGNL2 SH2D3C SCN3B CTSZ LRRC4 CAPN12 CCDC13 GNGT1 EFCAB5 SAXO4 GABRR2 GALNT14 DNAH17 KIF1A TLCD1 DUSP6 SHC2 SPOCK1 WIPI1 RHCE HSPA1B SYT2 RAMP1 PTHLH IFITM10 ARVCF MARCKSL1 HCFC1R1 CLMB CATSPERB

Column: Table3.XLS-mRNA_24hvs0h-Symbol
Caption: Differentially expressed messenger RNAs  Click here for additional data file
Genes (447): KIAA0408 SYNGR3 NPR3 NPY4R SLC6A20 CYP4F3 MTCL3 H2BC18 HSPA1B GIPC2 DCAF4L1 TNFRSF9 SH3BGR AGMAT SLC6A13 IFITM10 SHC2 CPA4 COL12A1 CD72 TTC6 CYP2E1 CFAP61 B3GAT2 PMAIP1 TRPA1 CYP2C18 HSPA1A GABRR2 KCNQ2 CFAP43 UPB1 DEPP1 SGK2 DISP2 SPRED2 LSAMP CCDC85B RAD51AP2 TLCD1 THAP2 UBA7 CYP26A1 CYB5R2 FNDC1 HAVCR2 CCDC13 REC8 WDR49 UNC5CL KIF1A STX1B MYEF2 FREM1 MAP2K6 GABRQ FDXACB1 SAXO4 ATF3 BASP1 EFCAB5 CDH7 CADM2 TBC1D26 DUOXA1 TFAP2E SDCBP2 AKNA FOXQ1 SH2D3C FOSL2 IL21R RANBP3L OVOL1 LAMC2 NOG EPS8L2 CATSPERB CORIN ANXA3 LRRC4 C1orf116 BAX DCT SOX30 DNAAF19 FAM90A1 DKK1 STRC CALY COL28A1 CAPN12 KCNMA1 TCIM LCAT PAPPA2 CC2D2B GDF10 RPRM ABCG1 DNAJC5G H2AC4 GPRC5A PABIR3 IL17RE RBM44 SORCS1 IGFN1 CLGN SPRY4 CABCOCO1 DNAH17 IFIT1 GEM RHOXF1 FIGNL2 ABCC9 APOE GPR179 ME3 PTPRH MESP2 CITED1 RDH16 BSPRY TF LARP6 ALDH4A1 TGM2 CCN2 GPR19 TGFBI ETV5 CHADL CSRNP1 TFPI CLIC5 CHRNE AMER2 UNC79 AMDHD1 LGALS3BP DRP2 LMCD1 PKD1L2 PPEF2 ADGRG4 SORBS2 MOBP MGAM TENT5B CUBN H3C13 GOLGA8N FAM131B HKDC1 SDR9C7 B3GAT1 FGF19 GRIK2 WIPI1 CREBRF SLFN5 POP1 CCDC78 IKBKE FGF18 ECT2L JOSD2 ARFGEF3 PTX3 ETV4 CCNP TMEM59L FUT6 SH3RF2 LSMEM1 C9orf152 PCDH15 DUOX2 SHOX2 HPCA CDC20B SRPX2 SPDYA PAMR1 SMPD3 IRAK3 RCAN2 PRSS23 GDF15 BTN1A1 CDHR4 ARVCF MMP14 TNNI3K PM20D1 SCN3A PYCR3 WNT9A SLC9B1 RHEBL1 INHBE PALMD NAALADL1 H3C14 GCNT4 SCO2 KSR2 CTSZ DLEC1 KCNJ9 INHBA GPX1 SLC24A4 CASS4 L1CAM RTN4RL1 YPEL3 ZNF488 SUSD4 RASA4 ESRP1 AOC3 ACHE GOLGA6C ANKRD1 APLN MGAM2 ICAM3 FILIP1L AHNAK2 MAP2 KCND2 NPC1L1 ALPL IL10RA H3C12 ATP6V0D2 STING1 CLCN1 LVRN SYT2 FRZB RHCE THSD7A ARID3C SCARA5 MYO15A CLTRN ACTB CDHR2 HID1 ADAMTS16 HHIPL1 ASB11 PCYT2 TLCD3B CNN1 KCNH2 LGI4 KLHDC1 DUSP6 OSGIN1 SFRP1 SLC9A2 ABCA1 CHST4 SNX32 DGKA NEB BCL2 MYO1A SCG5 MMP10 GNG2 SCN3B IL31RA YPEL4 HBEGF PLAU HRH4 MAFF KCNJ10 SIRT4 MVP SCN2B POLR2L ABCA10 H4C8 ESX1 GNGT1 UTS2 TMEM179 FUT9 LRRC39 CLMB RAPGEF3 TMIE HSPB8 HPX SPOCK1 OPTN H2AC19 NKX2-8 TMEM253 NECTIN4 H4C4 PTGS2 OSTN SLC37A2 AIFM2 NXPH3 SPANXN3 PIWIL2 LURAP1L ELSPBP1 AOC2 GCNA IL32 FLVCR2 FRMD1 LRRC66 C2 CYP1A1 TMEM236 TNFRSF12A TLL2 ARHGAP30 RAB38 G0S2 TMEM178A ROS1 SCNN1A TNXB DNAH12 TICAM2 MFSD6 GOLGA7B SEMA3C TRIM54 GPRIN2 FAM50B PTHLH NRG4 N4BP2L1 TMEM225B TJP3 CALCB SHC3 TMEM37 TMT1B ZGRF1 CATSPERD VWA5B2 BIRC3 TRPC5OS KCNH4 UFSP1 GOLGA8M CFAP45 FBXO43 GALNT14 H4C14 TAC3 C11orf96 SAT1 MYH15 SIGLEC1 TSPAN11 PRG2 NECAB2 INSC GOLGA8R H4C15 KLRD1 ABHD8 MTTP PPEF1 SLITRK6 FOLH1 HAPLN2 XKRX HTRA3 HCFC1R1 ZBTB12 GADD45A ANPEP PCDHGC3 SLC16A13 CCN1 PAGE2B FPGT-TNNI3K PPP1R15A TBX19 MARCKSL1 MBP PLA2G4C KCNS3 CDH22 GAB2 COL6A5 FUT5 ALDH8A1 FAM222A CA2 ENO2 DRC11L SMCO2 ANKK1 PKD1L1 SLC23A1 H2BC21 CRYBG2 PHF24 RAMP1 H3C1 SOX21 SYT11 CXCL8 PTRH1 SYT13 HSD17B3 H2AC12 FUT3 DPP3 EVA1A SFN CHRD ETS1 FNDC7 H2AC18 TP53I3 RRP9 OVGP1 C6orf141 ELF3 PLCD4 UGT3A2 CFB SLC43A2 DNAJB13 ISOC2 COL4A3 DMGDH DNAH8 DOK3

Column: Table3.XLS-mRNA_48hvs0h-AccID; Table3.XLS-mRNA_48hvs0h-Symbol
Caption: Differentially expressed messenger RNAs  Click here for additional data file
Genes (403): IL1R1 DSCAML1 HSPA1A SCN2B GAL KCNJ10 EDIL3 TUBB2A SEPTIN1 SFN ETV5 SLIT3 LANCL2 ZNF491 RNF112 UTP20 PSMB10 LMOD1 G0S2 ULBP1 KLHL41 PECAM1 ZCCHC12 ZNF208 ZSCAN5A C19orf73 SLC9C2 FAM131B SERPINF1 PAN2 PIWIL2 IGFBP5 MROH7 NEU4 PALMD RUNX1 TRG COL3A1 ADI1 CADM2 OR8A1 SPRY4 KANK3 FBLN2 GALNT8 ACP3 SERTM1 MYH2 QPRT MT2A MVP XYLT1 GAL3ST2 C1QTNF3 STUM PTCHD4 C1S DMGDH TXNIP RND1 GPR3 RAI2 HSPH1 ARRDC4 IL1RAPL1 SETSIP STX11 NOG PRSS27 CKM SLC35D3 DNAH17 HBB GABBR2 COL6A3 PLA2G6 MROH6 GLI1 MOBP LLPH BTK INHBA DNLZ ATOH8 HSP90AA1 SLCO2A1 DOC2A ALDH1L2 ZC3H11D IFI27 APOBEC3B USH1C CPAMD8 ZP3 JAKMIP3 LOC105373071 TMEM132B FABP6 RIMKLA ANKRD1 MYH4 MST1 PLCXD1 ABI3BP SAMD9 PRKAR1B GADD45B DDR2 APC2 STON1 GRM2 PTGER2 LRP1 SMPD3 SCUBE1 CCDC86 CRB1 C9orf43 PER2 CORO1A INSM2 ANK1 ACSF2 EPHX4 FUT1 PCDH17 NTN5 C2 TNFRSF8 FCRLB NUP210L BMF TMT1A POLE4 FMN1 PCK2 KCTD12 FILIP1L RAPGEF3 AKNA DCN ALDH1A1 PCK1 CATSPERD RGS11 KYAT1 HSPA8 CDCP2 HSPA6 PHLDA2 SERPING1 TIPE3 MRC2 VLDLR PI15 TULP2 ADM2 TEKT3 ICAM4 DYSF HAL TMEM91 TSPAN11 ITGB3 INPP5D CDH1 NANOS1 MT1X FUT5 MYH1 SAXO4 LGI1 DCLK3 R3HDM2 CNBD2 NME9 GPRIN2 IL21R ZIK1 ADAMTS13 OSMR SNAI1 DCDC1 HAPLN2 SLC9A9 TNFRSF13C ATP1B2 INHBE SNX32 GABRR2 NPC1L1 MSH5 RHBDL1 LIMS2 DCT HLF CDHR4 NFATC4 GAL3ST4 RBMS3 NMUR1 SPINT2 ACTRT3 IQSEC3 CYP3A43 NRAP FAM228A SLC12A5 SORCS2 SLC6A12 DPH2 TNNI3K NHSL1 ST8SIA6 SLC43A3 IL17F PDE7B PLXDC1 CHGA CYP2E1 SEMA3C L1CAM POLR1G DES ITGAM JDP2 MIOX PIGW HMCN1 ANXA1 HSD17B1 PTAFR ETV1 GPM6A ITIH5 B3GNT3 IFI44L INA ALPK2 ITGA10 CLUL1 DDIT3 VASN FOS LRRC10B MMP10 NOL6 PTGIS PTGS2 SHBG MAGEH1 FGD5 LSMEM2 ZNF467 GRID2 NLRP11 MAGEA3 CPA4 GLDN SLFN5 GDAP1L1 MZB1 GARIN1A CEBPD LGR6 DUSP5 MYOF ZC3H6 WDR31 PAX5 SLC7A3 C20orf203 SLC2A12 FAXDC2 RHEBL1 MYL1 PTGFR ABLIM3 RASA4B PEX11G C1QTNF6 P4HA3 SAMD15 RAG1 ENPP2 ANO2 CLIP3 UNC5B CRHR1 FAM167A ZNF114 RRP9 MYOM2 CHAC1 NUPR1 CD44 ARHGEF19 SLC6A17 EGR2 MYO1G CPO BTN3A3 SLC2A6 CD70 DKK1 LGALS9 SPRED2 MYO15B GABRD SGK1 CCDC24 VGF MYBPC1 DDN CTRL MAFF TMEM187 CCDC183 SELENBP1 FMNL1 THBS3 SYT15 SLC5A12 NR2E3 COL12A1 PPM1M ASNS KNDC1 PHGDH SYNPO C3 BCL6B CXCL8 DDIT4 DEGS2 CD226 ADGRA2 TSC22D3 CYP4F3 SUSD4 RSPO2 COL1A2 RNF180 PNO1 ADAMTS2 APOLD1 TTLL1 KCNN2 ZNF862 LMCD1 MFSD2A ETV4 TFPI2 FERMT1 OTOG COL9A3 TTN MYH13 ASS1 TFRC ANKRD24 PADI2 PRKN PKD1L1 DHX37 ZNF517 RRP12 HOXB2 REPS2 ABCB1 FOXQ1 FAAH DOK3 LRRC4 CCNA1 CALCRL HES5 SMCO2 DEPTOR PDE4C SULF1 FBN3 SYT14 ACTA2 PIK3IP1 CD72 HSPA1B RGS9 HES7 GAD2 SH2D3C SLC6A13 AMT KCNK13 TPM2 TENM4 ZC2HC1C NIBAN1 C2CD4A STON1-GTF2A1L RDH16 DUSP2 ZNF365

Column: Table3.XLS-mRNA_72hvs0h-AccID; Table3.XLS-mRNA_72hvs0h-Symbol
Caption: Differentially expressed messenger RNAs  Click here for additional data file
Genes (219): RAB38 C17orf107 ARID3C SLC7A5 COX6B2 PGC MAFF MT2A TMBIM1 CDC42BPG FRMD1 KCND3 AGR2 H3C14 DISP2 HLA-DRB5 TMEM139 ALDH1L2 CXCR4 FUT9 NXPH3 MYH1 TECTA FUT1 MYBPC1 TNFRSF12A CEBPB PGA5 NGFR VSTM2B SRPX2 CPNE5 TUBA4A H4C15 H2AC15 AMER2 HSPA1B CHAC1 LBH KIAA0825 DNAH17 SMIM24 RHEBL1 PAX5 BHLHE41 MYH2 YPEL4 TMEM132B ARTN KCNC1 H4C2 TSPAN10 NRAP TRIB3 CFB NUTM2A L1CAM CNN1 IL11 C6orf141 SCN11A H4C8 GPRC5A ENO2 SYNGR3 NEB H2AC14 GCNT4 PIGR CYB5R2 PCK1 RANBP3L TNC SLC7A11 MAB21L1 RHOB LMCD1 INHBA CD44 TMEM232 DRICH1 CAPN12 ZDHHC14 INHBE IER3 IL1R1 GABRQ SCN2B CDHR4 SLC8A2 COLQ DDIT3 TSNAXIP1 H4C14 NDRG1 KCNS3 GKN1 NTRK2 DLK2 JUN CFAP45 TFPI2 NACAD TMEM79 TAS2R10 ISM2 DMGDH CLU PPP2R2C IL21R OSMR JDP2 PTX3 C7 APOBEC3B CALCRL H3C12 SUSD4 LOC105373071 TNFSF4 FAM131B SAT1 SLC35D3 SLC6A9 ETV4 ACAN HHIPL2 MUC6 PLEKHA4 PLGLB2 DCT TRPV3 JCHAIN PCBD2 BEST1 ASNS FIBCD1 MYL1 HSPA6 IL6R DEPP1 ALDOC LYZ GPR35 GDAP1L1 ANKRD1 H2AC6 GAB2 NEDD9 AKNA PLAU MTUS2 TJP3 MIOX FBXW10B F8 ANPEP RAPGEF3 MMP14 CXCL8 SCARA5 SREBF1 FLACC1 MYH4 CFAP54 CLDN18 H3C10 KDR LIPF IGH NDRG4 CFAP92 GLS2 CPA4 KSR2 TOR4A ANXA1 MUC5AC C11orf96 FOXQ1 ADM2 ITIH4 HES2 IGF2 BMP10 ATG9B CLUL1 DERL3 PCK2 SULT2B1 ALPK2 CHRNA10 NOVA2 COL12A1 FGF21 TAS2R9 TREX2 APOE ZBED3 SESN2 EMP3 PTPRH SLC2A3 SH2D3C TTN MSTN RSPO2 SLC1A4 GLIPR1 GEM ITGB3 FILIP1L NPPA SLC7A3 SIGLEC1 MT1X ETV5 NUPR1 PGA3

Column: Table3.XLS-mRNA_96hvs0h-AccID
Caption: Differentially expressed messenger RNAs  Click here for additional data file
Genes (1793): HEY2 TSSK3 EEF1A2 TPGS1 MT2A CYP39A1 GGACT TMEM68 ADAM8 AGA ITGB4 PTHLH GATD3 NCOA5 BTBD3 NPAS3 TAGLN2 ZCWPW1 CCDC184 ZNF506 FSIP2 C6orf163 PPP1R1C PCBD2 H2BC17 ACY1 ZNF319 CHEK1 RNF207 RPL41 PEA15 GPT2 APPBP2 ATP6V0D1 NMRK2 COLEC11 RIPK2 LGR5 TMEM106A INHBE PSD4 LOC105369669 RRH PSPH GDNF ALX4 SLC10A5 FLACC1 LMAN1 FZD8 KCNH4 ENPEP ELK4 IL6R SCN2B ELAC1 ARHGAP19 SEMA3C ABHD11 CCDC102B CD247 ARF4 DCUN1D3 RPS29 SH2D3C DCT PCF11 SCN2A PAGE2 SLITRK6 CYP4F3 SLC2A3 RPS27 DNAI7 CD44 IER5 MIOX CCDC89 NKPD1 TRAK2 ID3 CYBRD1 KLHL24 LGR6 ZFP41 FOXQ1 JDP2 DNAH7 TRIM45 H2AC11 CSRP2 NECTIN4 MARCKSL1 BDH1 RPL24 ARMH1 CLBA1 ALPK2 PMAIP1 PCNP ATP1B1 ANKRD63 HLA-E RPS23 RAB40AL CATSPERQ TYW2 C7 LARP6 FAM81A PSTK SULT2B1 CD24 PDP1 NUFIP2 JOSD1 HDHD3 IFT70A PTGS1 FBXL6 GEM FBXO10 RPUSD2 IGIP FBXL22 RPRML FGF17 SLC43A1 ASGR1 AZIN2 ALDH1B1 UTP20 DUSP10 ATOH8 TTLL11 KRTAP19-1 UCP2 BCL6 ZNHIT2 SSUH2 PDE3B ZNF804A WFDC2 CTDSP1 NIPA1 CYB5D2 ATG9B MTMR11 FARS2 PDE7B SPRYD4 WDR90 C18orf32 NEK11 CFAP44 PTAFR MISP FAM221A H4C2 H2BC5 METTL27 AFAP1L2 TFPI UBAP1L TMEM31 C10orf67 PCYT2 SORBS2 PRSS27 MINDY3 EEFSEC TEKTIP1 LBH SCUBE2 HPS6 KLHL41 FKRP DISP3 LIPT2 PTCH2 ARMC7 PLEKHF2 SRRM1 SLC25A18 CYP26A1 LRRIQ3 MSANTD2 SYTL3 TMEM132B SETMAR ANKRD20A1 PBLD FAM86B1 ST8SIA6 ZNF14 B3GALT6 NPEPL1 TMBIM1 HOXA7 DIRAS3 DND1 FAM86B2 C1orf74 CHST1 CD68 F11R ZUP1 IFI27L2 CAMLG UGCG BTG3 NEU4 SRD5A3 ZNF19 CATSPER3 ZNF181 TNFAIP3 MTHFR RAB38 H3C10 GPD1 SLC27A4 ZNF554 RAD51AP1 RRS1 EPDR1 P2RX6 CYP2D6 BIRC3 NAA40 CLEC18B H3C13 NPIPB3 PLAG1 TOR4A JMJD4 PIGQ LSMEM1 ROGDI GPR35 TOGARAM2 ATXN7L1 PCDH19 SZT2 CAB39L ACE C10orf71 SCN11A GAN IL18 PTPRH BST2 PURG FUS FGF9 KLHL3 CKS2 POLR1A PPARGC1A NRG4 LIAT1 SIGLEC1 CYSTM1 B3GNT4 BEST1 INSC JAKMIP2 H2AC12 UBXN11 GPAA1 IFRD1 EIF2A ZBTB33 IGH KCNB1 DUSP4 FKBP14 TRAF3IP2 RDH5 ETFBKMT PIF1 SH3RF2 NDUFB4 IQCN HOGA1 HSD3B7 PCK1 PGM3 RABL2A KLRG1 TCL1B ZNF816-ZNF321P FRZB PRSS8 MYLK2 MYLIP MEPCE PARP2 MRM2 TENT5C HECA H3C1 NDRG4 FLAD1 DACT3 NUDT18 CCDC142 PTK2B IGSF10 LURAP1L ZBTB16 EDIL3 NPFFR2 TMEM225B LOC102724474 GKAP1 COL12A1 MMP10 RPRM ZBED3 EGR3 ZNF599 CMC2 KCNK1 ANKK1 TSNAXIP1 STK17B TELO2 DHX37 TEX264 GPRASP1 RIPOR2 ZBED6 GADD45A RECQL5 DBNL ERV3-1 RPL30 RPL39 OSTN IGK NACA MACF1 HLA-DRA FOXL1 KLF15 PNPO SLC30A1 OR2D2 NOAZFP AHNAK2 MYH1 RBM44 PALMD CRYAB MAP2K6 ABCG1 RASD1 PRRT2 TSSK6 TMEM39A TNFRSF9 LCAT PRR29 TBXAS1 STS IFT88 BICDL1 SLC5A3 IL20RB SLC61A1 MAGI2 CALU STX3 THSD7A SH2D6 CFAP45 LPXN MAPK8IP2 FASTK TCTA RSRC2 STON1 B3GALT1 ZFP36 CD55 TMEM232 ADAMTS16 SYCP2 SGTB SLC12A9 HSD17B13 DNAJC25 KPNA7 TRIB1 THEM4 PTPN12 PEX12 TIPARP THAP9 YPEL5 TP53I3 IGFN1 PCDHGA11 FNDC1 CALY CDC37L1 ADGRG1 SPRY2 DOLK MYH2 ARMCX4 RAPSN ZNF239 TMEM175 SUSD4 CUX2 AP3S1 NTAN1 UPP1 B3GAT1 AJUBA JAK3 WASHC5 ECM1 C1orf54 MTHFS PXMP2 TAS2R9 SCO2 BASP1 SOSTDC1 CCNL1 SRPX2 CPT2 TREX2 ZNF425 NUDT6 BNIP1 ZNF227 RPUSD1 ZNF555 ZNF510 TRPM3 FCGR2A MVP IRS4 GPATCH4 P4HTM ZNF213 YPEL3 ZC3H11A EID3 RSPO2 GYS1 TVP23B ANKRD11 ELL2 DHFR2 ANAPC2 EPM2AIP1 OR7D2 TMSB4X COL28A1 CCER2 PXDNL RPP25 ZNF492 ANXA3 CTSE TAFA2 CHST4 EMP3 AP5Z1 ZBTB48 GADD45B TEX15 BBS12 ESR2 MAP1LC3B2 LTC4S IKBKE GJC2 CCDC51 TMCO6 B3GNT5 CABLES1 MYLK4 ZBTB12 CNBP SMCO2 H3C15 RPL21 SARM1 GPR75 FOXRED2 S1PR3 GOPC TECTA ALDH16A1 H3C2 TMEM145 CRY1 RGS2 AKAP3 MPV17L2 SPPL2B CLEC4A IL21R MYL1 BHLHE41 CT55 ABCA1 DPYSL4 KCNH2 BET1 SH3GL2 PGA3 SQLE TNFRSF12A CLK1 FST TMEM80 GAL3ST2 H2BC13 SLC43A2 ARC MTUS2 FOS TRPA1 TNFSF4 PPP1R15A ITIH4 KLRD1 CIRSR FANCF YPEL2 PROX1 NEK10 SULT4A1 H1-2 CCDC85B SPHK2 CIMAP1D CSRNP1 NEK8 NRAP LCMT2 MRO ZCCHC2 TERT TRPC5OS CCN1 GDAP1L1 ASPRV1 RPS11 TMPRSS13 LYZ SGMS2 TMEM150A P2RY1 SAXO4 CELF6 CD74 TMOD4 SFXN2 SCN5A RND1 PRRC1 COX6B2 ELMO3 PRIMA1 TRPV3 IER3 CTNS ZNF860 DACH2 H2BC18 PCK2 PDCD5 ALG8 RNF31 MEOX1 KLKB1 RNASE4 SEPTIN1 GLI4 PCDH15 WDR18 CCNG1 TC2N PNPLA7 OSER1 TRIM5 EIF1B LRRC45 KIAA0825 USP51 BEX5 AURKC OXTR SWSAP1 SENP8 COLQ C12orf57 AP5S1 FRAT1 GPR52 SUMO4 SLC38A10 C17orf107 ZNF347 FSCN2 ZNF480 MSANTD3 REX1BD SLC22A1 PTAR1 C1QTNF3 CNN1 PRICKLE2 ZNF497 ZFP36L1 PABPC1L LOC100653133 PPM1M FRK FLVCR2 C3orf52 CCN2 AGR2 SAXO2 SIX3 RASSF1 POLR1G GTF2H3 MOCS3 ZNF658 RPL9 PGA5 SYNC ZBTB41 LIF MARVELD3 RGS7 ARL1 RPS13 TNFRSF6B MT-ATP8 ZNF24 MRPL32 SGK1 CFAP251 ANGPTL1 NPW ADPRM H2AC15 SYT11 NUTM2A VPS18 IFT20 PM20D1 B4GALT7 ULK4 SPRY4 VSTM2L IGFLR1 NAP1L2 SLC19A2 COQ2 CACNG4 MT-CYB CENPQ H2AC13 CXCL8 POFUT2 ADCK1 HMCN1 SCAMP5 MRM1 P2RY2 MYBBP1A OTUD3 BATF2 RTL5 HBP1 BMPER PRR4 REEP4 WIPI1 ZCWPW2 KCND3 ZNF512B KRT17 PHF1 C3 BHLHE40 MEGF8 H1-3 FBXL13 AMOTL2 TPH1 ATF3 CLCN7 PKD2L2 WARS1 SLC33A2 GPR63 MTRES1 SAMD13 FAM174A PRKRA RGS10 KCNAB3 FAXDC2 HNRNPDL PRKAA2 TMEM121 TAF1L OVGP1 ROS1 SH2B3 GLS2 ARL5B UROS TTPAL ATP4A CYP2U1 TTK LOC400499 ESX1 NHLH1 CFAP206 OR2AG2 OPTN NR1D2 ZNF805 TOMM7 KLHL15 MSL2 LRRC75A TXLNB CAPRIN2 MTCL3 ROPN1L TEF IFITM1 HDIP1 PAK6 ZNF273 CPA4 FBXO43 PPP1R10 SLC16A13 FANCB H4C4 ELP6 WDR31 WHAMM N4BP3 REL D2HGDH ASF1B ADAM20 PAK3 POLR3H TMT1B ZNF670 CGA H2AC21 TTN ZNF571 SLC25A2 ZNF367 MUC5AC ESPNL ZNF75A AMIGO3 PGBD4 RWDD2B MMACHC NANOS3 RPL12 ANKMY1 GRK7 ANKRD1 H4C14 PPEF1 PGA4 TMEM59L EGR1 GABRQ RPS12 CYB5R2 KLF6 AQP4 RBM18 DCTN6 ZBTB45 KCNC1 ZNF680 PTCD2 FIGNL2 ZNF691 LOC102723750 PANK1 RCAN2 XXYLT1 SLC2A11 TAMALIN PPP1R13L MAP1LC3C KIF6 GCDH ZBTB21 ZNF449 SCNN1A TMEM81 ST8SIA5 CC2D2B FOXL2NB LCA5 DDTL PARS2 ATG10 CLDN18 MSTN ZNF467 B9D1 LMCD1 HOXB2 ANGPT1 ARHGAP31 UBE2C CAPN3 WDR93 ABCD2 FBXO5 TECPR2 ABCB8 H2AC20 PCDHGC3 CHORDC1 RNF152 ABCA10 NMRAL1 LRRC8D PRMT6 RAB3C DLX3 NAPRT KSR2 MAP6 CCDC17 SLC24A1 LOC105371932 CCNB1IP1 UFM1 STKLD1 EHHADH SAMD15 IPMK RNF138 FAM131B RABL2B CYP26C1 CXorf38 CALCRL CCDC73 C11orf96 ERAP2 RAB5A KCNMB3 CYBC1 BRD2 JUN RPS27A HHIPL2 ZNF41 KCNMA1 SLC6A9 TAPT1 CASS4 CHAC1 CELF5 CLHC1 BSN IL31RA ACAN C3orf38 PPP1R15B KLF5 GABBR2 RABGGTB TRIM38 ZNF37A EIF5A2 ZMAT3 GDPGP1 SLC25A13 DNAH17 OR8A1 QTRT1 EMX2 ZBTB5 C1orf159 C9orf153 GSDMB RGS17 METAP1D TMEM171 ZNF117 PIH1D2 GRIK4 LBHD1 H3C14 SLA2 VIM RNF170 CREG2 H2BC12 FAM76B MUC6 FOXD4 SH2D4A AMER2 ZNF678 TMEM263 RMDN2 RAB33B INTS5 TAS2R14 FGD3 RDH16 AKR1B10 COMP ANXA2 SLC9A2 SUMF1 MMP14 RRAS STOML1 BRICD5 SLC12A4 LOC105373071 SDSL DYRK2 C21orf58 RHOC ZNF92 SLC9A1 DNAH2 DPH2 NPFF DBNDD2 PHLDA1 SHISA4 PLGLB2 DNAJB9 TLCD1 NIPAL4 RAB18 KCNV1 FAM171B MDH1B C4orf36 POP1 ZNF771 PC SLC7A9 TSPAN10 BCKDK AKAP6 NPC1L1 UNC5B CHRNE TMEM250 LRGUK JAKMIP1 PLXDC1 PDLIM3 LRRC17 ZBTB9 KCNG1 ZNF517 ZNF611 C6orf141 PPP1R18 LRRC27 MSMO1 HSPBP1 RPS17 PDGFB CACNG8 PGP DDIT4 C11orf65 TRNP1 KRT75 ZNF585A FAM50B NEURL2 CA2 ZNF420 TMEM167B FAM184B ZNF789 IL11 MSANTD1 MBLAC2 ZMYND10 NRN1 H2BC11 ADHFE1 CELF4 KLF4 ZFP2 TMED3 NAGPA CX3CR1 GOLT1B ACTC1 RBM15B FUT3 EPHA10 INS-IGF2 CDPF1 FREM1 TNIP3 CALCB C6orf52 COMMD4 PFKFB1 MSRB1 LCA5L H4C1 RPS25 DDX28 CT45A5 FZD9 YPEL4 KLF7 TEDC1 CD59 PAGE2B H2AC18 SNED1 H4C8 UFSP1 CCDC116 HACE1 LHX1 AKR7A3 ZNF143 BTN1A1 FCSK SLFNL1 CCDC78 PIM1 ZNF500 CYSRT1 TSTD1 ODAD4 ACP2 SLC2A6 DNAAF5 HCFC2 NACAD LOC102725191 ZNF606 SACK1H PIEZO1 LAMC2 CHST14 MASTL AKAP17A JUND CLVS2 DHH LRRC24 DOK3 ACSM3 CAPN12 ATP6V1E2 CACNB4 FAM222A SLC22A13 PPP1R42 TIPE3 H3C4 GNRH2 CFAP141 APOE SLITRK3 IDI1 RPL31 CCDC175 ATP6V1B1 HJURP CDH3 FRMD3 RFPL2 ZNF747 LRRC69 FUT9 FMO4 DEPP1 PEX10 PPCDC UHMK1 PRKAB2 PELI3 NUF2 NCALD LAMB3 FILIP1L HYAL1 NUCB2 THTPA SOX21 MYH6 PHC3 NDOR1 ANKRD31 ACTRT3 PNRC1 APOBEC3B DCHS2 HLF IL10RA GHRL FBXW12 SLC16A9 STARD4 TST SAMD11 XKR5 ARPC4 CSKMT MSC ZNF837 TLE2 H2AC8 EFNA2 USP27X FN3K HMGCS1 IGF2 LRP12 GAS2L3 PUS1 FAAP100 TMSB15A MCOLN1 GEMIN4 MYBPC1 CFAP46 AMDHD2 NR4A2 ELSPBP1 FMN1 H2AC4 TBC1D26 C9orf72 TXNIP PRR22 TIGD6 CCDC157 FAM194C DHX34 SIX4 ANLN IGSF9 SMUG1 B3GAT2 ARHGAP30 MND1 SLC25A10 SPOCK2 H2AC25 F8A1 CFP TANGO2 ZNF320 TRAF6 TSLP H2AC16 ZNF596 FEM1B ZNF594 UNC5C C10orf62 PROCR BMP10 ARHGAP27 PALM3 SYP AHR ZGLP1 SEMA6B MEI1 PLEKHG4 ARFGAP3 SLC5A1 KDM4D ATP1B2 KIAA0408 MT1X MC1R RFPL4A H2AC6 GPRIN3 AMMECR1 PLPP5 TMLHE SDCBP2 IRF6 H3C12 TUBA8 TMEM139 ASB12 GAB2 NR5A1 EMSY SESN3 PRIMPOL ITGA10 DUSP1 SYNDIG1L PIGR SPDL1 USP50 KATNAL2 EIF2AK3 ZSWIM5 NPM2 RAB36 RANBP3L PSG4 NELL1 AOC3 CHIC1 NDRG1 DEPDC7 ANPEP PMFBP1 RORA ADAT1 ZEB2 MAPK10 POLN RBFOX3 AK8 SRL LRRC63 TNXB SLC7A5 IL15 LGI4 GOLGA2 BCDIN3D KCNC3 EFEMP1 EIF4EBP3 GDAP1 SCAND3 THEM6 HGH1 HMGN3 BRAT1 RNF32 VILL DENND1C MORN1 MECOM NFIL3 H4C12 VWCE EFCAB6 HOMEZ CRYBB3 DLK2 KCNA6 DNAAF19 PERP FOSL2 TMOD1 RBM45 MYH4 GAD1 CFAP54 TMEM265 PRR36 RNF225 VAX2 TMIE SEC13 SKIDA1 H2AC14 TYSND1 CA9 PI15 GJA3 TCTN1 PGM2L1 KRT8 FAM174B IPO13 ATPSCKMT RPS18 MT-ND6 POLR2L POLR3D FOXP3 C2orf81 TMEM178A ATP6V0A4 GCNT4 TRIQK TEX22 GKN1 CCT6B ISG20 KIT SAT1 TMEM179 MXD1 TRIM66 OR6A2 TMEM177 KDELR3 FEM1C TRIP10 KLLN NFKBIZ TRIM7 AGBL4 SMIM24 ENO2 DRAM2 ATP13A2 TRIM34 RSPH4A ARHGAP20 RSPO4 FOXG1 GJA5 SEPHS2 PLPP7 SLC9A8 FGF21 TFF1 L1CAM COMMD6 THNSL1 PFAS TRPV2 NME5 FAABTP CDK5 SNRPA1 PLK2 SLC16A6 PRODH TRADD TMEM167A PACRG PTX3 LRTOMT SEC24D IDNK PDK2 RNASE1 TMED7-TICAM2 OVOL3 RAB12 INTS9 TAF1D GOLGA6C ZNF688 MPP4 CFL2 CHML RSPH14 PPP3CC MAP1A PEPD NR4A1 PRKACB PAMR1 PNISR GALNT3 ZSCAN30 NYAP1 SLCO6A1 PGC SLC7A11 H1-4 ARFGEF3 ANKRD24 GABRG2 IGFBP7 DNASE1L1 DRICH1 C7orf25 PAOX ARHGEF39 MZT1 JCHAIN SLC25A45 KLHDC7B CLMB ZBTB10 SLC17A7 SCARA5 ASL DEMA1 C2orf69 PSAT1 TMEM234 LIPG SNAI1 AP3B2 MYL5 RTN4IP1 ACBD3 FJX1 FSD1L FOXRED1 FAAP24 PKD1L2 DNASE1L2 RBKS TLX2 FRMD1 ZAP70 CIMIP2B ZMAT1 DUSP5 POU5F2 DISP2 RUNX2 ITIH6 TCHH CALHM5 NHSL1 FERMT3 PTPRO HLA-DRB5 ARSA PILRA TKTL1 CLIC5 SYNGR3 CARD9 RIMS2 HSPB8 HBEGF BPIFB1 BORCS8 ZNF684 ACOT1 SLC35C1 CYB561A3 INHBA SLC23A3 CCDC50 METTL9 COL4A3 RHOB SLC1A4 CREB5 PRKAR1B SLC38A7 HAL CENPB DAND5 ATG2A ADM2 ENHO SPIB BEND3 CDKN1C PLAC8L1 ADCK5 MED10 LNP1 LOC105369889 TLCD4 SRR RUNX1T1 VAC14 RGS5 CD8A ZNF546 PSKH1 HAPLN2 DUSP8 CCDC126 INPP5D HNRNPM NGFR GOLGA8K H2AC17 RETREG1 ZNF572 MPHOSPH8 EPPK1 KCNB2 PIWIL2 AMOT PLAU TSPAN19 KLHL28 ZNF695 FHIP2A PDE8B MAP4K1 CREBRF REM2 SPDYE18 CDHR4 ZNF329 BAIAP2L2 ZBTB43 C1GALT1 PRDM11 PTRH1 EIF4A2 HFM1 KLRG2 ARMCX2 PTGFR GABARAPL1 RPS15A TJP3 ZNF567 TENT5A LYSMD3 FGFR1OP2 HYAL3 BMP2 C1QTNF12 STAG1 PAQR4 ZNF629 TAL2 TRABD2B SOX4 MMP21 PRG2 TIGD5 ZNF439 PYCR3 SPATA25 TMEM79 WDR81 BRSK1 UGT3A2 CX3CL1 MAMDC4 ALG14 ATP6V0D2 STBD1 C8orf48 KCTD7 CFB APLN ZNF396 SGCE PKD1L1 CKS1B ARF1 ETV4 SYK COQ4 RAMP1 NAALADL1 POLR3B ARID3C NR4A3 FBXL17 KRCC1 IPO4 RHBDF2 CALHM6 CC2D1B TSACC OSGIN1 CHTF8 CDKN1A RBM11 HSF2 CITED1 CFAP70 NDUFAF1 PTCHD4 TMEM154 CDHR3 TXNRD3 PARM1 SPNS1 PPP3CA MEX3B TTC12 RPL35 AP1S3 ACKR2 SPIRE2 DHRS9 PER1 RNF169 NXPH3 DUSP19 GKN2 ZDHHC14 SIX5 SLC35A4 CRB1 SCGB2B2 DRC3 MORF4L2 ETNPPL SAMD9 SLC38A5 ITPRID2 FHL2 ACTA1 CLU VPS33A AVIL RPS24 ZFP37 DNAH6 NEDD9 FAM174C MAFF MMP15 RTN1 NLRX1 FZD2 LAT FBXW10B ERRFI1 LIPF RHEBL1 TSPAN11 MST1R RIMBP3 GPR85 CCDC121 TRUB2 CYP4V2 ZNF287 NPNT H2AC19 F8 DET1 ALG1 FUT5 ANK2 ADAMTS1 CNN3 TAS2R10 SNAP25 LBX2 TRERF1 PABPC4L LRRC70 PSEN2 BTN2A2 BRCC3 CABLES2 SHOX2 YIPF2 PRPF39 CLIC2 TMEM229A LRRN2 ZSCAN5A NPPC LSAMP RYR1 H2AC7 PDK4 TCIM TMF1 KRTAP21-2 MMEL1 DSE IMPG2 RASA4B ADGRG2 PDGFRA TRIB3 DSCAML1 COPZ2 ALDH4A1 ACCS MYH7 ZNF543 RBPJ NEB CATSPERE MAB21L1 BRCA2 DNAJB13 FERRY3 ZC3H4 CDR2 GPRC5A ZNF654 TENM4 GSC ZNF800 TICAM2 CTNNAL1 PYGM COL6A5 DUS3L RRP9 AIP PLGLB1 TRMT9B SPRED2 TSC22D2 WDR26 BTG1 SERTAD4 GPR3 P2RX5 INSIG1 GLB1L ARGLU1 RPL26 CCNB3 PAFAH2 ZCCHC14 QRICH2 COPB1 HES1 TGFBI PDGFA RASA4 MT-ATP6 CFD ABI3BP ZGRF1 EFCAB8 H1-6 OTUD1 PIK3IP1 DYNC2I2 NPPA TTC34 ENOSF1 PHF21B DLG4 H4C3 VGLL2 WDR73 ABRACL KLHL4 EMP1 CRTAC1 BSPRY ARHGEF17 DACH1 SNTB1 GABPB2 TAS2R13 ARMC5 TOMM20 HAVCR2 PTGS2 SNX19 SMAD6 PEX11G YOD1 KCNS3 ZNF783 RPL17-C18orf32 WDR25 CHRNA10 SLC43A3 FAM133A ABHD15 CPEB2 SESN2 RPTOR H4C15 HOXB13 RIBC2
